Source: Rummagene, which extracts columns of genes from supplementary tables. Genes are given as human symbols even where the study used another organism, and not in the table's order.

Genes (5): DRD1, DRD3, DRD2, DRD4, DRD5
Column: ijms-18-00242.nxml--Gene
Caption: statistically significant after the Bonferroni correction. No other SNP studied was associated with LID (**Table 3**)  Dopamine receptor (DR) gene variants analyzed in the studyDRD1DRD5DRD2DRD3DRD4

Paper: PMC5343779
